Paper: PMC6993387
Gene lists read by software from the paper's tables and supplementary files (Rummagene). Names were converted to human gene symbols, whatever the organism studied; row order is not kept.

Column: 13073_2020_711_MOESM8_ESM.xlsx-Table_S6-Unnamed_5
Caption: of which at least 193 (39%) reportedly harbor disease-causing variants [69, 70] (Additional file **8 :**)  Additional file 8: Table S6. List of enzymes containing cofactors
Genes (494): ADO ADAM10 TYW1 MEP1A PCCA ATP2A3 IDH2 TPTE2 PLA2G4B SEPHS2 CYP1A2 KYAT3 PTGES2 ALKBH2 PAM CPA3 FCSK GPX6 RRM2 FTH1 TPH2 KMO PLPP4 DPEP2 PLPPR2 CYP4F12 GOT2 ATP10B CAMK2G FXN B4GALT7 ADH5 CYP3A7 PIPOX PLAAT3 LTA4H ATP9B CPM FTMT RNLS GAD2 ARG1 ISYNA1 DPEP3 TGM3 KYAT1 MCCC2 ALOX15B MYLK3 CA1 RRM2B ACY3 DDO AHCY CYP39A1 ALAS2 NRDC PGAP6 CNDP2 PLA2G5 PXDNL NQO1 ATP8B4 CYP8B1 CYB5R1 METAP2 CP ITPKA TKT CPE EPHX2 FOLH1 DPH1 LPIN2 SHMT2 SOD1 BCKDHA TGM7 PAPPA TET3 SEPSECS ECE1 CYP17A1 CDA CAMK2A CLYBL HAS3 PCCB GYG1 CYP4Z1 ATP12A FDFT1 CYP2C9 CYP24A1 CYP4F3 CPA2 ALOXE3 MMUT ATP8B2 TET2 CA6 ADPGK PDF ATP10A ALAS1 PTGES3 IDE FLAD1 CPOX LIAS ENPEP PPOX AKR1A1 PTGDS KYNU GOT1 ECHDC1 DPH2 SDSL TET1 IYD MT-CO1 PHF8 PLA2G2A TDO2 LAP3 PMPCA DTD1 ATP2B3 ADH4 ADAM17 MME PDHB PLA2G2F TYW5 ATP10D LPIN3 DAO MSRB2 ACACB DCT L2HGDH ATP8A2 MSRB3 DDC PLA2G12A CYP3A43 CPB2 ACOX3 TAT IDH3A MYLK2 HAAO CPB1 PLA2G4D PXDN ALDOC EPX CYP2A13 PLA2G6 GPT PTS PRDX6 ADH6 ITPKB CYP27B1 ALDOA ATP2A1 PLPPR4 CYP21A2 CAPN8 HGD NAPEPLD DLD PLB1 FMO5 MIF CYP51A1 ALKBH3 NLN GPT2 PHOSPHO1 UXS1 CYP4B1 CAMK1D CAMK2B TKTL1 ADAT2 TKTL2 MAOB SOD3 CA14 PISD GALK2 ALKBH1 B3GAT1 SLC27A5 CYP4X1 PLPP1 ALOX15 CYP2A7 SDS CA12 AHCYL2 CYP2J2 ATP8A1 LPIN1 MIPEP ACO1 IDH1 CAPN1 HPGDS TGM4 SCLY GPHN CYB5R2 CH25H MMEL1 CYP7A1 HPD ATP11C SCD HAO2 NUDT22 PTEN BCAT2 ZMPSTE24 PSAT1 HAO1 CYP1B1 GAD1 OGDH PLPP3 ALDH1A1 PDHA1 MBTPS2 ATP11A ATP1A3 CYP2C8 ADH1A AMD1 RIOX1 TPH1 CYP2D6 PLA2G1B CA2 GLDC TPO PTGES B3GAT3 CPA1 CDKAL1 DHPS IL4I1 ATP8B3 CYP2E1 GPX7 PLA2G10 PHOSPHO2 HDC DBH FMO1 NAALADL1 ATP11B MSRB1 PHKG1 MEP1B CA13 FDXR HAS1 ACACA CYP4F2 IDO1 MTHFR UROC1 AGXT DTD2 MPST BCO1 CYP46A1 AGMO CAMKK2 HMBS ACADS ENTPD1 CAMK1G ECE2 ATP8B1 ABAT GPX5 CA7 PMPCB ALDOB SPTLC2 ENTPD8 GPX2 BHMT PLA2G4A CHDH CPN1 ABHD3 MMP1 TGM1 CYB5R4 NUDT1 CAMKK1 PRODH CAMK2D ACY1 PUDP PDXP CYP2C18 ADAMTS2 CA4 CRLS1 ENO4 ENO2 KDM8 GPX4 ATP1A2 NAALAD2 PON3 DPEP1 ADAT1 CYP11B1 FADS2 CAMK1 BCAT1 CYP7B1 CA5A CYP2C19 SHMT1 TKFC MMP14 ITPKC CYP11B2 BCO2 ENO3 METAP1 ENO1 GALE CRYZ ATP2B1 GYG2 PDHA2 GMDS ALOX5 PNCK PLA2G2E CA3 TH IVD ADH1B TGM5 ACO2 AGXT2 ATP2A2 PLPP5 XPNPEP1 PEPD ACADVL CYB5R3 BCKDHB KDM2A PLPPR3 LPO THOP1 SPTLC1 GLUL LNPEP PON1 CSAD CYP27A1 PLA2G4F EEF2K ETHE1 ETNPPL ATP1A4 ASPH ALDH1A2 PLA2G4E PRODH2 ANPEP XPNPEP3 TGM2 PAOX MAOA LDHD SARDH PPCDC CAPN2 PLA2G3 GCDH B3GALT6 CYB5R5 CA5B PNPO TGDS RNPEPL1 MCCC1 ADH7 CYP4F8 SCD5 GSR SRR CTH GPX1 DHODH GPD2 CBS HAS2 CAMK4 CAPN3 NPEPPS XPNPEP2 AADAT PCYOX1 BMP1 SQLE ACOX1 TGM6 DMGDH NFS1 RNPEP SGPL1 B3GALNT1 MOCOS ODC1 SEPHS1 CYP3A5 ENTPD3 TRHDE ATP9A MYLK CA9 PAH OAT PTGIS TYW1B ATP2B2 FTCD PHKG2 KDM2B CYP1A1 GADL1 B3GAT2 ARG2 ATP2B4 DHTKD1 MPI ACE NUDT14 PGGT1B GPX8 PHYKPL RRM1 CYP11A1 ADI1 PLA2G4C F13A1 EEF1AKMT4-ECE2 SMOX METAP1D TBXAS1 SOD2 TYR ADH1C GPX3 CYP2F1 CYP2S1 SPTLC3 CPD PLPP2 ATP2C2 CYP3A4 FNTA ATP1A1 PLA2G2D ALAD FMO3 ALOX12 GCAT CYP2U1 ACADL ATP2C1 ATP4A FMO4 ACADSB ADPRM PIR RFK ADAMTS4 FMO2 MIOX
